Gene lists read by software from the paper's tables and supplementary files (Rummagene). Names were converted to human gene symbols, whatever the organism studied; row order is not kept.

Genes (15): TLR2, CXCL9, CCL4, IL1B, TLR9, IFNA1, LTA, CXCL8, IFNL2, CCL5, IL6, CCL3, IFNB1, IFNL1, TNF
Column: cddis2016250a.nxml--Target_gene
Caption: List of primer sequences used for RT-qPCR analysisCCL3CCL4CCL5CXCL8CXCL9TLR2TLR9IFNA1IFNB1IFNL1IFNL2TNFLTAIL1BIL6HSV-1 US7 (gI)RNA18S5

Paper: PMC5059854
